Paper: PMC12695159
Source: Rummagene, which extracts columns of genes from supplementary tables. Genes are given as human symbols even where the study used another organism, and not in the table's order.

Column: IJMM-57-2-05709-Supplementary_Data2.xlsx-string_interactions_short_1-Table_SI_Resulting_interaction_network_scores
Genes (9): PHB2, STOML2, PHB1, ATP5F1A, CACTIN, MRPS7, MRPL37, AFG3L2, PARL

Column: IJMM-57-2-05709-Supplementary_Data2.xlsx-string_interactions_short_1-Unnamed_1
Genes (8): ATP5F1A, PARL, STOML2, VDAC2, MRPS7, PHB2, PHB1, YME1L1
